Paper: PMC10618755
Source: Rummagene, which extracts columns of genes from supplementary tables. Genes are given as human symbols even where the study used another organism, and not in the table's order.

Column: main.nxml--Gene
Caption: To perform the qRT-PCR, primers of desired viral and human genes were designed (**Table 1**)  Primers used for qRT-PCR analysisADCY1ADCY3ADCY4RPLP0LTRHBZ
Genes (5): ADCY1, ADCY3, ADCY4, HBZ, RPLP0

Column: mmc1.xlsx-Sheet1-Gene_Names
Genes (330): ABL1, ACTG1, ACTN4, ADCY1, ADCY3, ADCY4, ADCY7, ADCY8, ADCY9, AHR, AKT1, ANAPC1, ANAPC15, ANGPT2, APC, AR, AREG, ARHGAP35, ARHGEF12, ARNT2, ATF2, ATR, AXIN2, BAD, BAG4, BAK1, BAX, BCL2, BCL2L11, BCL3, BCR, BIRC2, BRCA2, BUB1B, CACNA1H, CACNA2D2, CACNA2D4, CACNB1, CACNB3, CACNG6, CALML3, CAMK2A, CARD11, CARD14, CASP3, CASP6, CBLB, CCDC6, CCL20, CCNB2, CCND1, CCNE1, CD247, CD3E, CD4, CD40LG, CD8B, CD99, CDH1, CDK2, CDKN1A, CDKN1B, CDKN2B, CEBPA, CHEK1, CLDN17, CLDN18, COL4A1, COL4A3, COL4A4, COL4A5, CREB3L2, CRTC2, CSF2, CSF2RB, CSNK2A2, CTBP1, CTLA4, CTNND1, CTSB, CTSK, CTSW, CUL1, CXCR4, CYBA, CYCS, DAPK3, DEFB4A, DLL1, DUSP1, DUSP10, DUSP2, DVL1, DVL3, E2F3, EBI3, ECSIT, EDA, EDA2R, EDAR, EFNA1, EGFR, ERC1, ESR2, FASLG, FGF10, FGF18, FGF19, FGF2, FGF22, FGF5, FGF7, FGF9, FGFR1, FLNA, FLNC, FLT3LG, FOS, FOSB, FRAT1, FRAT2, FYN, FZD3, FZD6, FZD7, FZD8, GADD45A, GADD45B, GADD45G, GATA3, GLI1, GNAI2, GNAQ, GNB2, GNB5, GNG2, GNG3, GNG4, GNG7, GRB2, GSK3B, GSTM1, GSTM2, GSTM3, HES1, HES5, HLA-DOB, HRAS, HTRA2, ICOS, IFNA2, IFNAR1, IFNG, IGF1R, IL12RB2, IL15RA, IL17B, IL17D, IL17F, IL1A, IL1RAP, IL2, IL23A, IL27RA, IL2RA, IL2RB, IL6R, IL6ST, IL7, INSR, IRAK4, IRF1, IRF4, ITGA2, ITGA3, ITGA4, ITGAV, ITGB1, ITK, ITPR1, ITPR3, JAG1, JMJD7-PLA2G4B, JUN, JUNB, KRAS, LAMTOR3, LBP, LCP2, LIF, LMNA, LMNB1, LPAR3, LPAR5, LPAR6, LRP6, LTB, MAD1L1, MAML2, MAML3, MAP2K1, MAP2K4, MAP3K12, MAP3K4, MAP3K5, MAP3K8, MAP4K2, MAP4K4, MAPK11, MAPK3, MAPT, MAX, MCL1, MDM2, MLH1, MMP3, MSH6, MSN, MSX1, MYL12B, NCK2, NCOA1, NF1, NFATC1, NFKB1, NFKB2, NFYB, NGF, NKX3-1, NOTCH1, NOTCH2, NR4A1, NRAS, PAK2, PAK6, PDGFB, PIK3CB, PIK3CD, PIK3R2, PIM2, PLA2G4C, PLAU, PLCB1, PLCB2, PLCB3, PLCG1, PLD1, PLEKHG5, PMAIP1, PPP3CA, PRF1, PRKACA, PRKCQ, PTCH1, PTGER3, PTGER4, PTK2, PTPN11, PTPN13, PTPRR, PTTG1, PTTG2, RAC3, RALA, RALGDS, RAPGEF2, RARA, RASGRF2, RASGRP3, RELB, RHOA, RHOH, RORC, RPS6KA2, RPS6KA4, RPS6KA5, RPS6KB2, RUNX1T1, RXRB, SLC25A4, SLC25A5, SLC2A1, SMAD2, SOCS3, SOS2, STAT4, STAT5B, STK3, STK4, SUFU, TAOK1, TBK1, TBP, TBX21, TCF7, TEC, TGFB2, TGFBR1, TGFBR2, TIRAP, TNF, TNFAIP3, TNFSF14, TPM3, TPR, TRAF1, TRAF2, TRAF3, TRAF6, TRIM25, TUBA1C, TUBA3C, TUBA4A, TXK, UBE2I, USP25, VAV1, VDAC2, VEGFB, VHL, WNT1, WNT10B, WNT5A, WNT6, WNT7A, WNT8A, XIAP, XPO1, ZAP70, ZFP36
